Paper: PMC11129436
Gene lists read by software from the paper's tables and supplementary files (Rummagene). Names were converted to human gene symbols, whatever the organism studied; row order is not kept.

Column: 12951_2024_2555_MOESM1_ESM.docx-0-Gene
Genes (8): BGLAP IL10 IL6 MRC1 PTGS2 RUNX2 SPP1 TNFRSF11B
